Paper: PMC7132488
Source: Rummagene, which extracts columns of genes from supplementary tables. Genes are given as human symbols even where the study used another organism, and not in the table's order.

Column: main.nxml--Receptor_location
Caption: will discuss these further here as an example of glycoprotein recognition by specific receptors. **Table 1**  Examples of PRR involved in viral recognitionCell surfaceTLR4/CD14TLR4TLR2/CD14TLR2DC-SIGNDC-SIGNRSR-BIRecycling between surface and endosomeMRIntracellularTLR7TLR9TLR3CytosolicRIG-IMda5PKRSolubleSP-DSP-AMBLSalivary gland agglutinin gp340
Genes (13): MBL2, RIGI, SFTPD, EIF2AK2, TLR2, TLR3, TLR7, CLEC4M, TLR4, SCARB1, NR3C2, TLR9, CD209
